Paper: PMC6876711 (part 4 of 4)
Gene lists read by software from the paper's tables and supplementary files (Rummagene). Names were converted to human gene symbols, whatever the organism studied; row order is not kept.

Column: EMS84316-supplement-Suppl_Table_4.csv--gene
Caption: Subpopulation markers were identified across all clusters and lineages (Fig. 1e; Supplementary Tables 3, **4**)
Genes (1074): MT-ND4L CENPF CHST4 CYYR1 S100A4 VPREB3 UBE2S IDH3A PPIB SRPRB ANP32E CD3G CSRP1 LDHA TTR PRC1 GZMA ENG KIF12 LMAN1 CXCL6 CD93 HM13 CXADR TSPAN7 NDRG2 ZNF706 SPAG16 APOH SPIB LSM4 BANF1 PDIA4 GSN RDX YPEL5 CEBPD EFNB2 IRF8 AREG PLAUR SOCS2 COL4A2 CDKN3 HNRNPA3 PNOC C12orf75 ARPC1A VSIG2 MSR1 ARSA MT-CO2 CFD CALD1 CLEC14A TUBA1C TAGLN RHEB ADIRF TPM2 YWHAE XCL1 PRDX5 OCIAD2 IL1B GUCY1A1 SSR3 FGA RPLP2 SNRPD1 ZEB2 CCL5 MT-ND1 NOP53 SOD1 RBP4 NECTIN2 RPL30 PIM2 FLOT1 IGFBP7 HVCN1 TUBA1B NDUFB4 LMNA RPL21 PILRA COTL1 FAM53C HINT1 TYMP TIMP1 TPSB2 PLAC8 SMS TMEM59 EMP2 MT1M CDC42EP1 ANXA1 FEN1 FOS CEBPB B2M GADD45B IFITM2 CD27 HSPA1A PDK1 TNFRSF12A CYP3A5 PRKCB LDHB ELL2 PDLIM3 GIMAP7 NPDC1 LGALS1 SLC17A4 TM4SF4 TMEM106C ACADVL HNRNPA1 NUPR1 GLIS3 HLA-DQB1 H2AZ1 GPX3 SERPINB6 HLA-DRA ATP5MK RPS23 SUB1 CRYAB MT-ND4 DDX39A ICAM2 SERPINA4 ISYNA1 KLF2 PTMA SPCS3 CCDC50 CLDN1 FLNA ILF2 LMO2 CD151 MS4A6A TOR1AIP2 IFI16 CRHBP TPSAB1 HYAL2 COX6A1 C5AR1 SERPINA1 KIT EHF SLC12A2 NDUFC1 RGS10 SUSD1 CTSC CAVIN1 CENPN ANGPTL4 USP1 GATA2 OFD1 CALM3 LGALS4 RPL34 MYDGF TXN GNAS SELPLG VAMP8 BKGD SOCS3 DSTN FXYD2 GSTP1 CD79B HNRNPR RAC2 MYL12B TESC THBD HLA-DMB OSTC RPS19 PRSS23 FABP4 CFL1 LPAR6 RAB11A ALB KCTD12 IFITM3 ATAD2 TCL1A KLRD1 SAT2 MEI1 DEK RPS18 SDC4 POU2F2 RCAN2 H3-3A STARD10 RPL8 SLC25A5 APP NKG7 HLA-C SAMHD1 ACTN1 MCL1 CXCR3 MIF4GD BANK1 RPS14 SCT RPL32 FKBP11 CAVIN2 FCGR3A TACSTD2 MAP1A RPL27 FCN3 YBX1 SUMO2 MEF2C HOMER2 SMC3 MCM7 MS4A7 LAPTM5 PFN1 MT-ND2 RHOC ACTB A2M MAPKAPK2 RPS10 A1BG RPS27L PPM1G RERGL AKR1C1 CBX3 SEC14L1 TSPAN8 MT-ND3 RUNX2 CAPG PSMA4 TACC1 XCL2 VIM GTSE1 MPST CD160 ERLEC1 PPT1 HPGDS ADA2 PTP4A3 SOX18 MT-CO3 RGS13 HES4 LAPTM4A PSMA2 DCDC2 EMCN VWA5A TUBB SPC25 PSME2 PPP1R12B CARHSP1 CRISPLD2 FCGRT FKBP1A H4C3 CYBB SNRPF NCF1 TGM2 ADAMTS1 KCTD5 WWTR1 CSTA LY86 SPRY1 UBB IFITM1 KLF13 TIE1 CD38 MNDA SPAG4 RGS2 TPP1 RHOB SH2D1A RPN2 HLA-DRB5 MT-ATP6 EGFL7 AOPEP HMGN2 RNF130 AQP1 TACC3 LYZ RPS8 PPFIBP1 MARCKS FCN1 MYH11 RPL28 RNASE1 ELF3 COX5A MAP1B MACROH2A1 DTYMK RPL13 FCMR PTCRA TPM1 RPS11 COX7A1 PTPRS ANXA13 RNASET2 HPRT1 SNCG UBE2T ATP1A1 TCF4 RPS13 CTSW RAB31 NRN1 C12orf57 CYBA SH3BP5 ID1 GMPPB RPL23 NAMPT SLC7A7 PCSK7 ACAA2 CCDC186 LBH HMGB1 HSP90B1 UCP2 CD24 CD3D CXCL16 HNRNPF ITIH2 ASPM TPX2 DSP MPEG1 RPL19 SH3YL1 UQCRQ IRF2BP2 SNRPG CCND1 TFPI ST6GALNAC4 COX7A2 TGFBI DUT ID3 AP1S2 TK1 SERPING1 RHEX ARPC5L SERINC2 TYMS FGFR2 COL4A1 PDGFRB SPINT2 SDF2L1 CDH1 UBE2C CENPK SELENOS TRAF4 RPS17 NUCKS1 RPL18 KDELR1 HMGB3 DCK ALDH3A2 ARHGAP24 MYL6 CXCR4 KIFC1 CXCL1 ATF3 RAB13 DLC1 SRP14 NOPCHAP1 NPC2 ANXA5 HCK CDC37 SPATS2L LGALS9 TINAGL1 NR2F2 PRDX1 NR4A1 NUSAP1 ITM2C FCER1G CDCA8 LGALS2 TAGLN2 CA2 GPR183 CHCHD2 NEXN RBP1 RPL27A ZBTB20 PHB1 PGRMC1 CCL4 CCDC85B NOSTRIN PECAM1 STMN1 IL3RA PLPP1 LYN SRGN FKBP2 LY96 PHF19 CRIP2 COX5B MGST3 LST1 MMRN2 TSC22D1 PYCARD HMGB2 STX7 COXFA4 CD163 ANKRD28 SMC2 RPS7 ANXA4 SELL DMKN KDR SNX3 RPS3 MYL9 COX4I2 DNAJB9 RPL15 SMC4 TM4SF18 DERL3 PGF TNFSF13B PRDX2 CLIC1 ARID3A ARL4A EGR1 S100A13 CKS2 IER3 FCRL5 BLVRB FXYD6 SEL1L CLDN10 SOX17 ARHGAP29 PALLD MT-CO1 KDELR2 CD59 TCEAL4 JPT1 MCAM RAN VTN MAP3K7CL PSIP1 VMP1 C1orf162 MZT2B NIBAN3 TMSB10 COLEC11 RAMP2 SRSF3 PARK7 ZFP36L2 SERPINA6 DNAJC9 PCNA AP2S1 PRXL2A TPI1 HNRNPA2B1 RPL13A ASF1B HLA-A NR0B2 OAZ2 CDKN2D TPM4 SFT2D2 RPL4 CHST12 CD4 SEC62 CCDC88A RPL35 MT2A HCST CRELD2 SKP1 HIGD1A C11orf96 SIVA1 MANF RPL37 PPDPF PPP1CA RPS6KA4 RAB11FIP1 MT-ND5 HLA-DMA GZMB AURKB CD14 ERBB3 PLK2 RPS27 NOTCH3 HPGD NRP1 RPS28 RAB32 TMEM205 GPX1 PCLAF ACTG1 FAU FAM3B TGFB1I1 CYSTM1 FGGY ZKSCAN1 LGALS3BP ANXA3 F8 CCNB2 ERG MGST1 BUB3 CLDN7 CAVIN3 PODXL JCHAIN CALM2 PRF1 KIF22 CALCRL MS4A1 SRM H3-3B NOTCH4 CPVL XBP1 DEFB1 CD302 RPS6 CPA3 ATP6V0B POU2AF1 C1QA FTL TST ESAM FARP1 PRDX4 RPL23A RNASE6 ANG CLDN3 PALMD DYNLL1 EEF1B2 CTSH HSPA5 CD37 S100A16 ATP5PF CD2AP CLN8 MFAP4 ARL2 GNG7 RPS16 PLAC9 LMAN2 KPNA2 LIMCH1 ASGR2 SLC4A4 RPL7A CD69 ID4 ANP32B ECHDC2 SELENOW NFIC KANK2 TENT5C CNPY3 RAC1 A1CF RPS20 PSMB9 RACK1 MZT1 GJB1 HMGN3 DDOST FGFR3 RARRES2 IL32 ITGB2 IRF7 NRP2 PPP1R14A CLU CYB5A ERRFI1 RPS21 YWHAQ LTB MYLK PDLIM1 UBE2J1 BLNK PRCP ITGB1 NUDT1 CLEC4C TKT SNRNP25 PPA1 DNMT1 NHERF2 CD68 CD74 STOM IGLL5 C1QB ABCC3 CD52 RPL6 AZGP1 CTSZ RPL12 UNC93B1 CLIC3 C3 RGS1 AIF1 PSAP RPS9 KRT7 ERP29 KLF4 RGS16 MFSD1 PLPP3 PKIG MAD2L1 ASAH1 SOD3 RPS12 CENPW MIF H2AX ROBO4 SPTBN1 SAT1 SPINT1 RPL41 EPCAM TNFRSF17 SYK CLDN5 BIRC5 ALKAL2 RPL14 SIL1 IFI44L HNRNPAB CSF1R FTH1 ZFAT ERCC1 CKS1B CCN1 RPA3 ERGIC3 FAM167B RPL22 ANPEP SET IGL SOX4 RAMP3 KLRF1 PPIA MZB1 CSRP2 CXCL2 IL33 ATP5IF1 IL2RB HOOK2 SSR4 MT1F TSPAN13 APCS RUBCN ID2 RPS15A LAMP5 S100A9 TOP2A RPS2 ELK3 PLEK RPL35A IFI6 IFNGR2 SERPINH1 CPE MGP CAT CORO1A BIRC3 PLD4 CHPF CST7 PTMS DHFR SNRPB IFT25 RPL18A PLPP2 RPS5 ISG20 MFGE8 UGT2B15 PTN LHFPL6 GMNN EIF4A3 CLDN4 CTSS GZMM SERPINA5 CTSG MT1E CTSL IL6ST LIPA COMMD6 SEL1L3 CFP LILRB4 H2AZ2 ALDH1A1 JSRP1 PLPP5 CD34 LAMP2 RPS15 RPL29 HSD17B2 OAZ1 PPP1R14B RPL31 TGFBR2 LSM5 PLP2 CD36 HSPB1 HSPG2 IDH2 TXNDC15 HLA-DPB1 GAPDH CTSB VAMP5 SKA2 BCL11A C1QC EMP1 HLA-E CD9 TMEM176B RBP7 HMGN1 RPSA MAFB CCL4L2 RRBP1 HLA-DPA1 PCBD1 CAV1 SNRPN CD3E CALHM6 PPM1K AKR1C3 SLPI HNMT TCEAL9 SLAMF7 CD86 MYCT1 HDLBP CNN3 ITM2B TSTD1 IGSF6 CCL3 MMP7 CCDC167 PTPRB LDB2 CLPTM1L TNFRSF13B TMEM255B CMC1 MATK RPL11 PHGDH SOX9 LILRA4 HCFC1R1 SPCS2 LEPROT TIMP3 EFNA1 TXNDC11 SORBS2 GRN NACA IRF4 WFDC2 JAML PYHIN1 NUF2 CD2 ACTA2 RPL26 TPSD1 CCNA2 GAS6 CBX5 UGCG MS4A2 COXFA4L2 TNFSF10 LRRC26 PTGIR HLA-DRB1 GJA4 CYB561A3 AMBP SDC1 CENPM GAPT ARL6IP1 DCN SMPD3 RPS29 GC RPS3A TUBB4B TPD52 PAXX SEC61G HERPUD1 CD63 ADGRL4 SELENOM GLUL SEC11C KRT18 MT-CYB ADGRF5 S100A6 FGG ETS2 RPS27A TM4SF1 PDIA6 CDK1 NFIB SPP1 RPL10A BRI3 BGN EEF1A1 CCL14 EBPL CD79A AGT HMOX1 SPARCL1 AK1 RPL9 BST2 FLT1 IL7R DNASE1L3 DUSP5 S100A10 RRM2 CFTR HMMR RPL5 P2RY14 ATOX1 RPS25 FRZB HLA-DQA1 IFI30 SOD2 RAD21 IGFBP4 KRT19 PTTG1 RPL39 PAH ANXA2 SPATS2 HES1 ATG101 MZT2A SPI1 ARHGDIB CD7 COX7C PHLDA2 COX20 RPL10 CST3 SEC61B SELENOP TMPO ALOX5AP CD83 SPARC BEX3 FGL2 TYROBP PLVAP CDH5 PPP1R16A ATP1B1 BICC1 FGL1 CD81 CHCHD10 MPC2 CLEC7A RGS5 PEBP1 PTPRE LGALS3 PERP PA2G4 TMEM97 RPLP0 RANBP1 CAV2 S100A8 LTC4S NUCB2 MXD3 RPL37A CCDC3 NCOR2 DCTN3 YBX3 TMEM204 BCAM GEM SMIM5 MKKS JUN RALY MARCKSL1 JAM2 PKHD1 TCIM RPLP1 NDUFS5 RPS4X VWF PHACTR1 ARPC2 MGST2 COL6A1 IGFBP5 ZWINT SFRP5 HDC KRTCAP3 CPB2 LMNB1 MKI67 COX8A CDT1 EPAS1 KRT8 SPCS1 CACYBP EID1 IFI27 PSMB8 PDZK1IP1 MPC1 CRIP1 INSR CD247 RPL3 KLRB1 FXYD1 S100A14 ENO1 COL6A2 GATM S100A11 GNG11 EAF2 SERPINF1

Column: EMS84316-supplement-Suppl_Table_2.csv--CD68
Caption: Fig. 1d and annotated using signatures of known lineage markers (Extended Data Fig. 1d-e; **Supplementary Table 2**)
Genes (10): EPCAM CD79A PECAM1 MKI67 CD3D PDGFRB LILRA4 KLRF1 KIT ALB

Column: EMS84316-supplement-Suppl_Table_2.csv--ITGAM
Caption: Fig. 1d and annotated using signatures of known lineage markers (Extended Data Fig. 1d-e; **Supplementary Table 2**)
Genes (10): CLEC4C TPSAB1 CCNA2 CD79B KLRC1 KRT19 ACTA2 CD3E TF CDH5

Column: EMS84316-supplement-Suppl_Table_2.csv--ITGAX
Caption: Fig. 1d and annotated using signatures of known lineage markers (Extended Data Fig. 1d-e; **Supplementary Table 2**)
Genes (10): GZMA CD3G TPSB2 CCNB2 ICAM2 GZMB CD19 CD24 COL1A1 TTR

Column: EMS84316-supplement-Suppl_Table_2.csv--HLA_AC0-DRA
Caption: Fig. 1d and annotated using signatures of known lineage markers (Extended Data Fig. 1d-e; **Supplementary Table 2**)
Genes (7): KDR COL1A2 MS4A1 STMN1 GZMB CD8A HNF4A

Column: EMS84316-supplement-Suppl_Table_16.csv--Unnamed_0
Caption: human liver mesenchymal cells identified four populations (Fig. 5a, b, Extended Data Fig. 9a, **Supplementary Table 16**)
Genes (499): ABHD5 PDLIM1 GPC3 DSTN TMEM14B RPS8 SLC39A8 HLA-DRA CAPNS1 CUTA RDH10 TMT1A EIF3M S100A16 PRDX5 UXT GABARAP CRLS1 HIGD2A CIAO2A RPS9 S100A6 ATP6V0E1 VSIG2 RPL35 OLFML3 COL14A1 ACTB EIF4EBP1 PLAAT4 RPL29 TMED3 ARL4D BCAM ASS1 RPS10 CYB5A EIF3F SIL1 MYH11 ANXA8L1 ZDHHC12 SELENOP CCL2 CRIP1 EGFL6 C19orf33 PHGDH ITGBL1 TMEM176B GALNT1 GPRC5A CD81 ANXA8 UROD PLAUR FBLN1 CUX1 TP53I3 LTC4S CTSC RPS4X RPL22 VKORC1 PCOLCE GRIA2 CA12 NR2F1 PTOV1 CEBPD GADD45B FTL SSR2 DAAM1 MMP2 NHERF1 NME1 CHRDL1 DES STEAP1 FXYD5 PPIC RPL38 DNAJC4 RPL24 CD99 MTUS1 CLTB BDH2 PCSK7 SH3BGRL3 ABRACL FN1 KIF22 PTGIS ACTA2 NECTIN2 MEDAG OCIAD2 NNMT S100A13 TOR1AIP2 PAPPA AIF1 RPS17 TMEM179B EZR PTTG1IP CP ASPHD1 G0S2 MRPS33 CD63 THBS2 AQP1 CXCL12 GMPR HTRA1 TMSB4X PLA2G2A TMED9 EFEMP2 SLPI PLP2 CYBA MFAP2 RPS14 C11orf96 RPS5 RERGL VCAM1 RPL41 SPARCL1 LXN PLLP REXO2 CLDN15 B4GALT1 DMKN RPL36A HAS1 FKBP11 TRAPPC2L RPL26 LRP1 RPL31 SGK1 UQCRB LMAN2 TCEAL9 CLEC2B ENO1 EEF1B2 DUSP23 AGTRAP SEL1L3 IL6ST PRDX6 MCAM NSA2 MGST1 TYROBP KDELR2 DDRGK1 KRT7 KRT19 CAPG SDC4 F2R PDCD5 RPS3 SPON2 ABI3BP MPST TMEM37 OSTC RPL34 TUBA1C ANXA1 MYDGF GCSH RPL37A TCEAL4 RAB7B KRT10 ADIRF PLAAT3 FLRT2 MCUB TMSB10 POLE4 OSR1 IFT22 DPP4 CMTM3 ADAMTSL2 TMEM258 YIPF3 ATP1B1 PGLS ENG IFI16 ADAMTS9 S100A10 RAMP1 RHBDD2 S100A11 PDGFRA MDK SSR4 SULF2 DNPH1 MYL9 COL6A3 DHCR24 HSPE1 H6PD ALDH1A2 LOX TPM1 RPL18 EPGN RPL9 LAMB1 RPS26 MST1 CTSD ALKBH7 TSPAN4 RPL7 TIMP2 RPL7A CELF2 AP2S1 TFPI BNC1 UPK1B COX4I1 THY1 HM13 PDZK1IP1 RPL23A NPDC1 CANX VAMP8 SERP1 COL8A1 IGFBP2 RPL19 PSMB8 RPA3 CPA4 RPS20 LTBP4 FIS1 SERPINF1 RPS27 ITLN1 CTSH LAMA4 CCDC80 IL1R1 ATP5F1E CCN1 HSP90B1 RGS5 DDOST CLIC3 MFGE8 RPS16 RPL17 HLA-DPA1 KLK11 ERP29 B9D1 ADH1B DPYS WFDC2 PTP4A2 WT1 COXFA4 HSBP1L1 CFB MYL6 SEC61B SELENBP1 RPS4Y1 LGALS3 PDGFRL OGN RPS19 LSR RCN3 GYPC POLR2L EFEMP1 NUCB2 MMP23B TMEM14C COL5A1 CRB2 MARCKS TMED10 ARMC10 KLF6 EMP3 IGFBP4 RPL36 PLTP TMEM98 CLEC11A RPL14 BEX2 NPC2 ISOC2 MMP14 TPM2 CHI3L1 STMP1 LUM CLDN1 ECM1 RPL18A RPL10A SEC61G C3 RARRES1 HP ATP1A1 TMEM205 RPSA KRT8 CD74 GOLM1 MZT2A PDPN ST3GAL5 HEG1 RPS2 PYCARD RRBP1 CARHSP1 COPZ1 RPL5 PLIN2 HLA-DRB1 QSOX1 MSLN CASP4 TNFRSF12A MFAP4 RPL6 TJP2 PROCR RAB11FIP1 TMEM160 COL6A2 RPS28 FABP4 PKHD1L1 PHLDA2 CDV3 MCTS1 CEMIP ARHGDIB SYCE1L C2 TMEM219 CYSTM1 APRT CXCL6 MT1G GGT5 MARCKSL1 RPL32 SLC16A1 GAS1 DAB2 RPL4 PRELP IGF2 COL4A2 IL18 CPXM1 DSG2 MT1X TM4SF1 MAST4 DECR1 TOMM7 FBLN5 EVA1B TEX264 MT1E PRG4 IFI6 MT1F TIMM13 PLN UBA52 MIF GNG5 TMEM176A PARD6B NEO1 MAF SDF2L1 RPS25 CFI IGFBP3 NUDT5 SRM ISLR ATP5MJ TNXB EBPL SOD2 TPI1 CISD1 MRPL23 ANXA3 UBXN4 PODXL AEBP1 SNX10 VCAN MTSS1 RAB5IF NBL1 DPT TAGLN EMILIN1 NCOA7 IFI27 SAT1 IGFBP6 HMGN1 LHFPL6 PRSS23 CXADR ASPN TSTD1 TAGLN2 RPL11 EIF5A ANXA11 ANXA2 HINT1 SSR3 TMEM91 CALB2 RPL23 RPL3 FSTL1 RPS13 SEC11A ODF2L CBX3 PLXDC2 RPS15 GJA1 INMT PDLIM4 ALDH1A1 RAMP2 RAB13 LGALS8 RPS6 UPK3B CYBRD1 PERP RPS29 MESD RHOD VTN FCGRT COL6A1 RPL22L1 PTGDS SRPX GPX1 SH3GLB1 TMBIM4 NAMPT LMAN1 IL32 LY6E TCEAL2 SEZ6L2 NACA NICOL1 RPS21 G6PC3 DONSON PTPRF CCL21 PRDX4 RPL15 RPL8

Column: EMS84316-supplement-Suppl_Table_16.csv--gene
Caption: human liver mesenchymal cells identified four populations (Fig. 5a, b, Extended Data Fig. 9a, **Supplementary Table 16**)
Genes (540): CYB5A RPL9 DNPH1 IL1R1 CANX IGFBP3 CUX1 MYDGF HLA-DRA SYCE1L COL1A2 ADIRF PDCD5 MTUS1 ATP6V0E1 PLN RRBP1 MGP CLDN1 GMPR MCUB COL8A1 PSMB8 RPL10A TMEM176B MARCKS MT1F GABARAP CRIP1 NECTIN2 MT1E EIF4EBP1 NUCB2 POLE4 CTSH RPLP1 BNC1 IL18 NSA2 RPL5 CPXM1 TMEM14C TOR1AIP2 CASP4 RPL23 NPDC1 B9D1 MRPS33 NME1 TPM2 TMEM98 RPL12 RPL38 TMEM205 IGFBP2 DDOST TMT1A PTPRF FN1 CD81 RPL41 TYROBP TMEM258 PODXL LMAN1 RPL34 RACK1 PRDX4 PLTP DAAM1 CHRDL1 S100A16 B4GALT1 SOD2 RPS12 KLK11 APRT SLC39A8 NBL1 ASPHD1 VCAM1 AP2S1 C1S POLR2L EFEMP1 OSR1 TEX264 TIMM13 OLFML3 RPS10 TOMM7 RAMP2 KDELR2 RAB5IF QSOX1 RPL22L1 SPON2 ABRACL ARL4D RHBDD2 TMSB4X PLAUR RPS23 BCAM PHGDH FLRT2 MT1X INMT NAMPT PRSS23 SAT1 PTTG1IP NPC2 HP SERPINF1 IGFBP4 RPL22 EZR TM4SF1 TCEAL2 ENG EIF3M RPS9 RPL39 RPLP0 ITGBL1 ADAMTS9 TSTD1 RPS15 SULF2 GYPC ARHGDIB MAST4 CCL21 ATP1A1 ASS1 CYSTM1 ACTA2 RPS3A MMP14 ODF2L RAB7B PHLDA2 OGN DSTN RPL19 CXCL6 HIGD2A NHERF1 SEC11A ENO1 ADH1B PTGIS PDLIM1 FABP4 UXT SERPING1 HINT1 KLF6 FSTL1 DONSON CHI3L1 THBS2 LMAN2 LRP1 LTC4S PDGFRA ISLR EEF1B2 KRT8 TMEM14B DES HLA-DRB1 RPL36 SERP1 RPLP2 COL5A1 CD63 ATP5MJ COL6A3 RPS26 NICOL1 NUDT5 COL6A1 TMEM160 UQCRB CMTM3 LUM CCDC80 DCN LY6E COPZ1 KIF22 G0S2 TPM1 TCEAL9 PLLP LAMA4 G6PC3 SEC61G EIF3F RPL30 TMEM176A PRDX6 FBLN1 HSBP1L1 IL32 THY1 TAGLN CTSC UBA52 GNG5 RPL28 RPA3 RPL37A AQP1 PAPPA LGALS3 TNXB RPL6 SRM PTGDS ARMC10 CALB2 PTP4A2 SLC16A1 VTN SSR3 WT1 RPS8 ATP5F1E PCOLCE HLA-DPA1 TNFRSF12A COL3A1 LOX RPL4 ALDH1A2 MTSS1 VKORC1 KRT18 FKBP11 IGF2 MPST EMILIN1 CISD1 MFAP4 RPS13 ABI3BP FIS1 NEO1 MFAP2 RPL10 AEBP1 STMP1 BEX2 ALDH1A1 RPS25 SSR2 COL14A1 RPL26 RPL7 CLTB ABHD5 TPT1 COXFA4 BGN CLEC2B DECR1 H6PD RPL15 RPL23A RPS16 COX4I1 PDZK1IP1 CPA4 GCSH CBX3 EFEMP2 FXYD5 DUSP23 C1R RPS19 RPL32 RPL14 C2 RCN3 RPS4X GPC3 NCOA7 LTBP4 OCIAD2 SGK1 LGALS8 DPP4 RPL7A CIAO2A CEMIP RPL8 TMED9 GALNT1 EIF5A CFI UROD TCEAL4 ALKBH7 DPT TMEM91 TMEM219 PRG4 SNX10 MARCKSL1 PCSK7 NACA C19orf33 SELENOP AIF1 RPS18 SH3BGRL3 C3 ATP1B1 RPS17 CXADR ADAMTSL2 RPL17 MGST1 RPL11 GRIA2 RPL29 CLEC11A TUBA1C ITLN1 HEG1 CTSD ECM1 ANXA3 TSPAN4 IFI6 EPGN CST3 GPRC5A CYBA RPL36A RPL13A CAPG WFDC2 CD74 REXO2 HAS1 STEAP1 TIMP2 MRPL23 DMKN KRT7 YIPF3 C7 TPI1 RPS4Y1 IL6ST CYBRD1 PPIC HMGN1 PKHD1L1 PLP2 MYL9 FCGRT PLXDC2 HTRA1 GADD45B LSR RPL35 TFPI RPS3 PTOV1 DAB2 ST3GAL5 MST1 MZT2A ERP29 C11orf96 PLAAT4 SSR4 NR2F1 CRLS1 SPARC ASPN RPS20 GPX1 GAS1 SEZ6L2 TAGLN2 KRT19 CCL2 PYCARD DHCR24 HM13 EVA1B CELF2 RPS6 S100A13 IFITM3 TRAPPC2L PGLS RPL37 SH3GLB1 MIF PDGFRL FBLN5 RPS29 PPIB HSP90B1 RHOD IFT22 RPS5 PLA2G2A GGT5 RPL3 GOLM1 MAF IGFBP6 VSIG2 RPL24 COL1A1 ISOC2 F2R CD99 LXN ZDHHC12 RAB13 TIMP1 MESD SDC4 MCTS1 SLPI EMP3 ANXA2 MCAM COLEC11 RPS27 MDK RPS2 FTL RBP1 RPS14 VCAN RERGL RPL31 RAMP1 SELENBP1 UBXN4 TMED3 RARRES2 CP IFI27 MYH11 TMEM179B CARHSP1 SDF2L1 RPSA PROCR PRELP SEC61B MYL6 TMBIM4 ANXA8 S100A6 RPS21 HSPE1 SIL1 CRB2 ACTB CFB MEDAG CFH LHFPL6 EGFL6 TMEM37 MT1G CA12 IFITM1 IGFBP7 RPS15A DNAJC4 PERP CXCL12 CAPNS1 ANXA1 TJP2 RPL18A TMSB10 UPK1B DDRGK1 EBPL MMP2 GJA1 RPS24 BDH2 S100A10 COL4A2 PDLIM4 PRDX5 CLIC3 CLDN15 RPL13 S100A11 MFGE8 SRPX RPL18 MSLN CDV3 RAB11FIP1 RGS5 CUTA SPARCL1 UPK3B MMP23B PDPN OSTC TMED10 IFI16 PLIN2 PARD6B KRT10 DSG2 DPYS CEBPD ANXA8L1 RPS28 CCN1 RARRES1 AGTRAP VAMP8 LAMB1 SEL1L3 PLAAT3 NNMT TP53I3 COL6A2 RDH10 LGALS3BP

Column: EMS84316-supplement-Suppl_Table_10.xlsx-Gene_per_Signature-Module_1
Genes (579): CLEC10A PEAK1 SPATS2L HLA-DQA1 DHRS3 LIPA MT1M TMEM176B TIMP2 NR1H3 RHOB PLAUR NR4A2 HLA-DRA HMOX1 LPAR6 CD68 ANKH SLC15A3 CMKLR1 TPT1 NPL HSPA5 HBEGF PRDM1 PHACTR1 HSD17B14 SMS FRMD4A MCOLN1 LRP1 LAMB2 CSF1R ABCC5 KDM6B LY96 LYVE1 MS4A7 RGS1 PLAU SLC38A6 MT1X AKR1B1 TGFBR1 NFKBID HSPA1A ATP6V0A1 NAIP CITED2 IGSF6 ATP1B1 IL18 FEZ2 GPX3 EGFL7 LGALS3 IER3 PLTP CCL2 SLC40A1 QKI CD74 HSPA1B GFRA2 TNFAIP3 SPP1 VCAM1 DPYSL2 CCL4L2 FUCA1 NFKBIA WLS SLCO2B1 DST CTSA CREG1 GPX1 SCARB2 SEC62 CTNNB1 ID3 ITGAM GALC CLTC TSPAN4 PLA2G7 SPIN1 HSPH1 RAB20 ITSN1 SLC11A2 DAB2 NFIC HLA-DPA1 CPM DSC2 MMP9 APOC1 TGFBI PLD3 LAPTM4A IFI44L HS3ST2 EGR2 CD36 PI4K2A CXCL1 GPX4 METRNL PPP1R15B HSPB1 PDGFB MAT2A NRP1 GNS CNRIP1 PRMT9 JUNB AHR PLEKHO2 DNAJC5B CTSL FCGR1A B2M FOSL2 HERPUD1 EMP2 FCGR3A ABHD12 PDGFC FOSB KCNJ5 ATP6AP1 RDX RIN2 IQGAP2 SDS NRP2 VEGFA PRKACB AAK1 CCL21 GNPDA1 B3GNT5 AP1B1 ZFYVE16 GAS6 HLA-DQA2 CD4 HLA-DPB1 GLUL HRH1 CTSB CYP27A1 RARRES1 ABCA1 DUSP1 SASH1 TSC22D2 STOM MGP IFI6 C1QA AMFR SGMS1 FCHO2 LMNA CD84 CPEB4 VAT1 CANX NINJ1 SLC12A5 CTTNBP2NL NCF4 DRAM1 MITF VAMP8 IL10 SERINC1 KLF6 NPC2 CTSC ASAH1 ACSL3 C1QB ELL2 GLA BLVRB NAMPT PLCG2 MFHAS1 DOCK4 ATP2A2 OTOA YWHAH HLA-DMA SRGAP1 EPHX1 EPB41L3 DNAJB1 NENF CXCL12 CCL3L3 TIMP3 CCL18 GLMP HSP90B1 DAPK1 LGALS3BP LGMN MXD1 CCR1 PLA2G15 TMEM37 CXCL10 B4GALT1 C3 CD209 AP2A2 TFRC CXCL9 HLA-E DHRS9 SCD PTPRJ VMP1 EPAS1 TCEAL9 MS4A6A LILRB4 FRMD4B DRAM2 CD72 ITPR2 IGSF21 HOMER3 PDIA4 RNASE1 SLC7A8 GBA1 SAMSN1 CD163 IDH1 MMP14 GLS MYLIP PLAAT3 IVNS1ABP ABL2 GOLIM4 DDX3X FILIP1L C1QC HIF1A RB1 AAMDC CREBL2 ADAM17 ENG SIRPA TMEM176A IGF2R BNIP3L ALCAM PTAFR TMEM86A CD5L C6orf62 CD14 FABP5 F13A1 MGLL EGR1 SNX6 IRS2 AXL MT1G ADGRG6 CTSF MGAT4A CREBRF TMEM106A FTL APOA2 RASGEF1B MT1E PDE4DIP SELENOP RNF13 HCST FGL2 HLA-DRB5 HNMT BST2 CD81 HNRNPU PSAP OTUD1 RBP1 ZFP36L1 SAT1 IL1RN TPP1 SCN1B LAMP2 PRDX1 CEBPD FCGBP BEX3 SDSL RAB13 ICAM1 CST3 CD9 ALB CYBB SLC1A3 WWP1 RNASE6 CCL4 RRAGD ARL6IP1 GPNMB MAFB GADD45B STMN1 FKBP2 C5AR1 FXYD6 TFEC RANBP2 TGIF1 ADA2 CD93 EBI3 ZNF331 MERTK CCRL2 GSN BCAT1 HSP90AA1 TCEAL3 MT2A CALD1 MPP1 VSIG4 TCOF1 SPRED1 RBM47 EPS8 RUNX1 APLP2 CXCL2 ETV5 MFSD1 PARP14 ACP2 TLR4 FCGRT NR4A3 FARP1 DPP7 PLXND1 SLFN11 ATOX1 STAT1 HEXA CLEC4G HLA-DRB1 LAIR1 PRNP SLC4A7 VEGFB KCTD12 NECTIN2 SERPING1 MRC1 IGFBP4 CD59 CHCHD6 MCL1 SOCS3 ATF3 CD63 SESN1 PTMS NFIA SMPDL3A RGL1 CXCL3 PRXL2A EPB41L2 HES1 BEX4 APOA1 GNG11 BCAM MSR1 MARCO MAN1A1 PMP22 ALDH1A1 ME1 SERTAD1 FMNL2 ADAP2 FOXRED2 STAB1 ARMCX1 CXCL16 JUN CCL8 CALR LHFPL2 ARHGAP18 ADM HLA-DMB PNRC1 IL6ST ARRDC3 TIMP1 CTSD SIGLEC11 CXCR4 STX4 SOAT1 MAF RAP2B SPATA7 C3AR1 RHOBTB3 COXFA4L3 ZEB2 HSD17B4 SQSTM1 GK CXCL8 TCF4 LITAF TLR7 HPSE IFNGR1 GPR34 PHLDA1 DENND11 ADORA3 FCGR2A CD83 KCNMA1 NABP1 SGPL1 FAM13A GASK1B MT1F GADD45G TMIGD3 CD163L1 DDAH2 BMP2K LTC4S FCER1G UGCG LAMP1 RENBP MRC2 SORBS3 EGR3 ACP5 MGAT1 A2M RAB3IL1 HAMP IGF1 FABP3 CCL3 MARCKS CISD2 ITGAV ATP13A3 ACSL1 MLLT6 GPR183 C2 ZFHX3 SOD2 GNB4 AFF4 JUND FABP4 MS4A4A IL4I1 ARHGAP24 ZNF503 FOXO3 KLHDC8B NCEH1 NEU1 TYROBP CD276 INTS6 ITGA9 IRF2BP2 DNPH1 TCEAL4 CHMP1B PLIN2 IFI27 ITGB5 GRN CFD ARL4C SDC2 SGK1 OLFML2B MPEG1 MT1H EMP1 HEXIM1 HLA-DQB1 TXN SPRY2 S100A13 SLC38A2 TNF ITM2B LMAN1 THBS1 GPR155 SDCBP GM2A ID1 FCN3 PPP1R10 SDC3 CREM FOLR2 CTSZ TREM2 NUPR1 TTYH3 CH25H APOC3 MMP19 APOE GNA13 ADAMDEC1 IL1RAP SMIM30 TNFAIP2 IER2 CRHBP LILRB5 FOS COLGALT1 VMO1 FTH1 FPR3 YME1L1 SLC18B1 GALM SRGN ARHGAP21 ZFP36 ENPP2 PFKFB3 MKNK1 GYPC GPR65 GATM TCN2 CETP OSBPL1A CYFIP1 ADAM9 PPARG TMBIM6 ZDHHC14 SIGLEC1

Column: EMS84316-supplement-Suppl_Table_10.xlsx-Gene_per_Signature-Module_2
Genes (194): CFP UBXN1 PYCARD RETN PRR13 TMEM154 CAPN2 CD48 GLIPR2 NCF2 CRIP1 CASP1 ICAM3 CNIH4 STX10 SHKBP1 PPBP SYF2 TNNT1 CD55 TRIR FGR ERICH1 TUBA4A ADGRE5 EIF3E RAB37 BRK1 CDA SH3BGRL3 S100A10 SERPINA1 PFDN5 TSPAN32 PGLS FAU ROGDI S100A8 GCH1 PGAM1 SVIL CYFIP2 ARPC4 SERPINB1 S100A11 ANP32B TALDO1 FKBP1A HK3 TRAPPC1 YWHAZ SMCO4 LSM10 TKT CAPZA1 CCNI PRAM1 HBB GAPDH LILRA2 CDKN2D ASGR1 ARPC1B POLR1D S100A4 CD37 PLAGL2 GPSM3 ANXA1 ATP5MG SLC11A1 STX11 RASGRP2 NRGN FYN PDLIM2 EIF3M MTMR11 C11orf21 SLC24A4 ADAM8 SERP1 FMNL1 MSN PF4 APOBEC3A ALDOA RBX1 PRELID1 TYMP CPPED1 EVI2B SUPT4H1 BTF3 NACA2 LILRA1 NHERF1 TNFRSF1B LRRFIP1 MCUB CCND3 EIF3K COX4I1 TRAF3IP3 LYST COX7C MTPN LGALS2 COMMD6 ARL6IP4 HRH2 CCDC69 MNDA S100A6 H3-3A VCAN RTRAF RSL24D1 APRT NFE2 TMA7 POU2F2 TNFSF10 PLP2 STMP1 MSRB1 LTA4H ELOB IMPDH1 AP1S2 RBM3 COX7A2 JAML S1PR4 STXBP2 PTPRC PTP4A2 ARHGAP30 DENND10 RAB3D CARD16 BST1 ATP5PB SELL GRK6 GSTP1 C19orf38 FCN1 UBA52 CD300E RIPOR2 IKZF1 YWHAB EMP3 CSTA POLE4 LGALS1 LTB TESC GAPT S100A12 OAZ1 RSL1D1 S100A9 CDC42 DEDD2 PECAM1 CTSS LILRA5 UPK3A GPBAR1 EFHD2 MYO1G VSIR CD52 PTRHD1 CDC42EP3 IRF1 COX6B1 LYZ FLNA TMSB10 COX7A2L GMFG RAB5IF TSPO SNRPE HBA2 ATP5MC2 EEF1D ATP5MJ SELPLG C16orf54 LSM6

Column: EMS84316-supplement-Suppl_Table_10.xlsx-Gene_per_Signature-Module_3
Genes (211): BID COX5A BCL2A1 CKLF ITGB2 CLEC9A LRRC25 CPNE3 CALHM2 CAP1 ITGB7 FCER1A RARA TBCB MARCKSL1 CORO1A ARF5 EIF3L VASP UCP2 EIF3F EEF1A1 ATP5F1A ANXA2 ABRACL PPP1CA MYL12A PPDPF PTP4A3 HLA-C UBE2I PSMB10 PPP1R17 ENO1 SUB1 RIN1 MTHFS PTPN6 ATG3 SNX3 MYL12B SNX17 CHST2 RAC2 RHOG IGBP1 LYPD2 AP2A1 ATP5MC3 NACA FBL ACTG1 CX3CR1 HIGD2A ATP5F1B CHCHD2 HSD17B10 APEX1 S100B CD300C ARHGDIB SIGLEC10 LSM7 EEF1B2 UNC119 TAGLN2 EEF2 MTSS1 IDO1 SLC25A5 NAP1L1 SNRPB ADA TMSB4X DBNL UQCRFS1 ACTB NAAA MYL6 VIM RGS19 LDHB GDI2 MAPKAPK3 TBC1D10C ABI3 SYTL1 FAM89B RHOC SH2D3C RAP1B ARPC2 HMGN2 LSM4 PSMA4 LST1 ICAM4 TUBA1A LILRB2 PSMD4 ACTR3 NHP2 SLC25A6 TSC22D3 CDH23 CCT8 TNFRSF8 CAMK1 PSME2 CFL1 WAS SNX20 CYTIP PSMA2 RASAL3 MYD88 C1orf162 IFITM2 DOK2 CCDC12 PSME1 EIF3H ENHO RNH1 FAM110A ARPC3 ARHGEF1 HLA-DOB DECR1 PARK7 BIN2 CIB1 PGK1 HES4 FXYD5 NEURL1 TPI1 HINT1 WARS1 RACK1 SRP9 HCK NPM1 SRSF9 PLD4 SPI1 TCF7L2 SH3BP1 TSTD1 PSMB9 ALOX5AP PPM1G PKM GNB2 HSH2D CCT5 CNN2 AIF1 COTL1 PPA1 SMDT1 LSP1 CKB SCGB3A1 CD79B CD1C RAB8A SLC25A3 HNRNPA1 LY6E HMGN1 CACNA2D3 NOP53 PAK1 PLAC8 RHOF CD1E CYRIB SPIB ACAA1 SPN CDKN1C PSMB8 SLC2A6 DRAP1 MDH2 C12orf75 LDHA BATF3 TPPP3 CDK2AP2 ADISSP PPM1N TPM3 C1QBP CLIC1 LIMD2 ARPC5 FIBP ADGRE1 LYN CSK NDRG2 HMGA1 SNRPD2 HNRNPA1L2 PHF19 CYC1 PABPC1 PFN1 TOMM22

Column: EMS84316-supplement-Suppl_Table_6.csv--gene
Genes (149): CD247 HSPA1A DCK CD8B NUDT4 HLA-DRB1 ZEB2 IFI6 GNLY TUBA1B CCL20 ACTB CD40LG LGALS1 TRIM13 DHRS3 S100A4 CXCR4 TYROBP TNFAIP3 HMGB2 RGS1 MYOM2 NAA50 SLC4A10 UBE2S KLRG1 GPR183 TIGIT SELL GFOD1 CRIP1 TUBB AREG HLA-DQA1 SEC22B KLRC1 INTS6 EOMES PLAC8 BIRC3 PYHIN1 MAF CKS2 APOBEC3C XCL2 FGFBP2 STARD7 RGS2 IRF8 GZMB TGFBR2 SOCS3 GZMH KIR2DL3 CCL3 CEMIP2 ZC3H4 MATK HNRNPH1 PRF1 NCOR2 IFNG KLRF1 CCL4L2 CMC1 MT1E TOX2 DUSP6 LAIR2 TNFRSF4 SPON2 FOS IL7R H4C3 BROX PIK3R1 NR4A2 CD8A B4GALT1 ITGB2 CD27 MAP3K8 IL2RB CAPZA1 CCL4 FCGR3A LTB KLF2 SLC20A1 S100A9 SMARCA2 CD63 ICAM1 CRTAM MYC RGCC UBE2C PCLAF PTTG1 WSB1 CXCL13 MT2A CEBPD TYMS HBA1 DNMT3A GADD45B ARRDC3 MT1X TNF EIF5A LAG3 XCL1 STMN1 LMNA CCR6 OGT NKG7 NCR3 CCL5 CDC42SE1 FAM53C GSTP1 CCL3L3 KLRB1 EEF1A1 MAFF TXN2 HNRNPA1L2 JUN TXK TBL1XR1 CLIC3 CEP78 CD160 SPRY1 H1-10 LPCAT1 CD7 TIPIN PMAIP1 KLRD1 ZNF683 LST1 STARD3NL C1orf56 FCER1G HOPX
